Source: Rummagene, which extracts columns of genes from supplementary tables. Genes are given as human symbols even where the study used another organism, and not in the table's order.

Genes (1079): A2M, AARS1, ABCC1, ABCE1, ABCF1, ABCF2, ABCF3, ABR, ACAT1, ACLY, ACO1, ACTA2, ACTB, ACTC1, ACTL6A, ACTN1, ACTN4, ACTR1B, ACTR2, ACTR3, ADAR, ADNP, ADRM1, AFAP1, AFDN, AFF4, AFG2A, AFG2B, AGL, AGO1, AGO2, AHCY, AHNAK, AHSG, AKAP8, ALB, ALDH18A1, ALDH2, ALDOA, ALYREF, AMOTL2, ANAPC1, ANK2, ANKFY1, ANKHD1, ANKRD17, ANKZF1, ANLN, ANXA1, ANXA2, ANXA5, ANXA6, AP1B1, AP1G1, AP1M1, AP2A1, AP2M1, AP3B1, AP3D1, API5, APMAP, APOB, APP, ARAP1, ARCN1, ARF3, ARF4, ARGLU1, ARHGAP29, ARHGEF1, ARHGEF10, ARHGEF2, ARPC2, ASCC3, ASNS, ASPH, ATAD3A, ATAD5, ATP1A1, ATP2A2, ATP2B2, ATP5F1A, ATP5F1B, ATP5F1C, ATP5PO, ATP6V0A1, ATXN2, ATXN2L, AURKB, AXL, BAG2, BAG6, BAZ1B, BCAR3, BCLAF1, BLM, BMS1, BRCA2, BRIX1, BUB1, BUB3, BUD13, BYSL, BZW1, C11orf98, C4A, C8orf33, CAD, CALM1, CALR, CAMSAP1, CAND1, CANX, CAP1, CAPN1, CAPN2, CAPRIN1, CAPZB, CAT, CAVIN1, CAVIN3, CCAR2, CCN1, CCT3, CCT4, CCT5, CCT6A, CCT7, CCT8, CD44, CD59, CDC20, CDC27, CDC37, CDC42BPB, CDC5L, CDC6, CDCP1, CDK1, CENPE, CENPF, CEP170, CEP55, CFL1, CHD1L, CHD2, CHD4, CHERP, CIP2A, CIT, CKAP2, CKAP4, CKAP5, CLASP1, CLIC1, CLIC2, CLIC4, CLIP1, CLTC, CLUH, CMTR1, CNOT1, CNOT12, CNP, COPA, COPB1, COPB2, COPG1, CORO1C, CPSF6, CPSF7, CRTAP, CSDE1, CSE1L, CSNK1E, CSRP1, CTNNA1, CTNND1, CTPS1, CTSD, CTTN, CWC22, CYFIP1, DARS1, DCD, DCTN1, DDB1, DDX1, DDX17, DDX20, DDX21, DDX23, DDX24, DDX27, DDX39B, DDX3X, DDX42, DDX46, DDX47, DDX5, DDX50, DDX54, DDX55, DECR1, DHX15, DHX16, DHX29, DHX30, DHX36, DHX37, DHX57, DHX8, DHX9, DIAPH1, DIAPH3, DIDO1, DIS3, DLAT, DLC1, DLGAP5, DNAJA1, DNAJA2, DNAJB1, DNAJB6, DNAJC13, DNAJC9, DNM2, DNMBP, DNMT1, DNTTIP2, DOCK7, DRG1, DSC1, DSG1, DSP, DSTN, DYNC1H1, EBNA1BP2, ECPAS, ECT2, EDC4, EEF1A1, EEF1D, EEF1G, EEF2, EFTUD2, EGFR, EHD1, EHMT2, EIF2A, EIF2AK2, EIF2B4, EIF2S1, EIF2S2, EIF2S3, EIF3A, EIF3B, EIF3CL, EIF3D, EIF3E, EIF3F, EIF3G, EIF3H, EIF3I, EIF3L, EIF4A1, EIF4A2, EIF4G1, EIF4G2, EIF5A, EIF5B, ELAC2, ELAVL1, ELOA, ELOB, ELP1, ENO1, EPHA2, EPHB6, EPRS1, EPS15, ERBIN, ERCC3, ERLIN1, ESPL1, ESYT1, ESYT2, ETF1, EWSR1, EXOC4, EXOSC1, EXOSC10, EXOSC3, EXOSC9, EZR, FA2H, FABP5, FAM111B, FAM120A, FAM91A1, FARSA, FARSB, FASN, FASTKD5, FAU, FCHO2, FDPS, FHOD1, FLG2, FLII, FLNA, FLNB, FLNC, FLOT1, FMNL1, FMNL2, FMNL3, FNDC3B, FTH1, FTSJ3, FUBP3, FUS, FXR1, FXR2, G3BP1, G3BP2, GALNT12, GANAB, GAPDH, GAR1, GARS1, GART, GATAD2A, GCLM, GCN1, GEMIN4, GEMIN5, GFPT1, GIGYF2, GLG1, GLUD1, GLUL, GNAI2, GNAS, GNB1, GNL2, GOLIM4, GOT1, GOT2, GPI, GPN1, GRIA1, GRN, GRWD1, GTF2I, GTF3C4, GTPBP4, H1-2, H1-3, H1-4, H2AX, H2BC1, H2BC12, H3C12, H4C16, HACD3, HADHA, HADHB, HARS1, HAT1, HBZ, HDAC2, HDLBP, HECTD1, HECTD3, HELLS, HELZ, HGS, HIBCH, HIF1A, HK1, HK2, HLA-A, HLA-B, HNRNPA0, HNRNPA1, HNRNPA2B1, HNRNPA3, HNRNPAB, HNRNPC, HNRNPD, HNRNPDL, HNRNPF, HNRNPH1, HNRNPK, HNRNPL, HNRNPM, HNRNPR, HNRNPU, HNRNPUL1, HNRNPUL2, HP1BP3, HRNR, HSD17B4, HSP90AA1, HSP90AB1, HSP90B1, HSPA1A, HSPA1L, HSPA4, HSPA4L, HSPA5, HSPA6, HSPA8, HSPA9, HSPB1, HSPD1, HSPH1, HUWE1, HYOU1, IARS1, IBTK, IFI16, IFRD2, IGF2BP2, IGF2BP3, IGF2R, IGHMBP2, IK, ILF2, ILF3, IMMT, IMPDH2, INCENP, INF2, IPO4, IPO5, IPO7, IPO9, IQGAP1, IQGAP3, IRS2, ITGA2, ITGA3, ITGA6, ITGB1, ITIH2, ITPR3, JAK1, JUP, KANK2, KARS1, KCTD17, KCTD2, KCTD5, KDM2A, KEAP1, KHDRBS1, KIF11, KIF14, KIF18A, KIF18B, KIF20A, KIF20B, KIF23, KIF2A, KIF2C, KIF4A, KIF5B, KIFC1, KLC2, KLHL22, KPNA2, KPNA3, KPNA6, KPNB1, KPRP, KRI1, KRT1, KRT10, KRT14, KRT16, KRT17, KRT2, KRT5, KRT6A, KRT6B, KRT6C, KRT73, KRT77, KRT78, KRT79, KRT8, KRT9, KTN1, LACTB, LAMB3, LAMP1, LAMP2, LARP1, LARP4, LARS1, LBR, LCP1, LDHA, LDHB, LENG8, LGALS1, LGALS7B, LIG1, LMNA, LONP1, LRP8, LRPPRC, LRRC40, LRRC59, LRRC8C, LRRFIP1, LRTM3, LSG1, LTF, LUC7L2, LUC7L3, LUZP1, LYAR, MAEA, MAFF, MAP1B, MAP1S, MAP3K20, MAP4, MAP4K4, MAP7D1, MAP7D3, MAPKAPK3, MAPRE1, MARK1, MARS1, MAST4, MAT2A, MATR3, MBNL1, MBOAT7, MCM2, MCM3, MCM4, MCM5, MCM6, MCM7, MED1, METAP2, MICAL2, MKI67, MLH1, MMS19, MOGS, MOV10, MPRIP, MRPL17, MRPS2, MRPS22, MRPS25, MRPS7, MRPS9, MSH2, MSH6, MTA2, MTCH2, MTCL1, MTCL2, MTDH, MTHFD1, MTPAP, MTREX, MVP, MYBBP1A, MYCBP2, MYH10, MYH11, MYH9, MYL12B, MYL6, MYO18A, MYO19, MYO1B, MYO1C, MYO1E, MYO6, MYO9B, MYOF, NAA15, NAA16, NAA25, NAMPT, NANS, NAP1L1, NAP1L4, NAT10, NBR1, NCAPD2, NCAPD3, NCAPG, NCAPG2, NCKAP1, NEDD4L, NEK6, NEMF, NFX1, NFXL1, NIBAN1, NIBAN2, NIPBL, NKRF, NMD3, NME1, NNT, NOC3L, NOL6, NOLC1, NOM1, NOP14, NOP2, NOP53, NPEPPS, NPM1, NQO1, NRDC, NSD2, NSUN2, NSUN5, NT5E, NUCLEOLIN, NUDCD1, NUFIP2, NUMA1, NUP107, NUP155, NUP188, NUP205, NUP93, NUSAP1, NXF1, ODF2, OGA, OGT, OLA1, OSMR, OTUD4, P4HB, PABPC1, PABPC4, PACS1, PAFAH1B1, PAICS, PAK3, PARP1, PARP4, PATL1, PBRM1, PCBP1, PCBP2, PCM1, PCMT1, PCNA, PCNX1, PDCD6IP, PDIA3, PDIA6, PDLIM5, PDLIM7, PDS5B, PEG10, PES1, PFAS, PFKP, PGAM5, PGK1, PHB1, PHB2, PHF3, PHF6, PI4KA, PITRM1, PKM, PLEC, PLEKHA5, PLIN3, PLK1, PNO1, PNPLA6, PODXL, POLD1, POLR1G, POLR2A, POLR2B, POLR2E, POLR3B, POLRMT, POP1, PPFIA1, PPP1CA, PPP1R12A, PPP2R1A, PPP2R2A, PPP4R1, PPP4R3B, PPP6R3, PRDX1, PRDX2, PRDX6, PRKAA1, PRKAR1A, PRKDC, PRMT1, PRP4K, PRPF19, PRPF40A, PRPF6, PRPF8, PRPSAP1, PRR11, PRRC2A, PRRC2C, PRSS3, PSMA1, PSMA3, PSMA4, PSMA5, PSMA8, PSMB1, PSMB4, PSMB5, PSMB6, PSMC1, PSMC2, PSMC4, PSMC5, PSMC6, PSMD1, PSMD14, PSMD2, PSMD3, PSME3, PSME4, PTBP1, PTCD3, PTK2, PTPN12, PTPN14, PUF60, PXDN, PYGB, QARS1, RAB15, RAB3GAP2, RAB5C, RACGAP1, RACK1, RAD50, RAI14, RALGPS2, RALY, RAN, RANGAP1, RARS1, RASAL2, RBBP4, RBM14, RBM15B, RBM39, RBM6, RBMX, RBMX2, RBPMS2, RC3H2, RCC2, RDH11, RFC1, RFC2, RFC3, RFWD3, RHEB, RICTOR, RIF1, RIPOR1, RNF10, RNH1, ROCK2, ROS1, RPL10, RPL10A, RPL11, RPL12, RPL13, RPL13A, RPL14, RPL15, RPL17, RPL18, RPL18A, RPL19, RPL21, RPL22, RPL23A, RPL24, RPL26, RPL27, RPL27A, RPL28, RPL29, RPL3, RPL30, RPL31, RPL32, RPL34, RPL35, RPL35A, RPL36, RPL36A, RPL36AL, RPL4, RPL5, RPL6, RPL7, RPL7A, RPL8, RPLP0, RPLP2, RPN1, RPN2, RPS11, RPS13, RPS14, RPS15, RPS15A, RPS16, RPS17, RPS18, RPS19, RPS2, RPS20, RPS23, RPS24, RPS25, RPS26, RPS27, RPS27A, RPS29, RPS3, RPS3A, RPS4X, RPS5, RPS6, RPS7, RPS8, RPS9, RPSA, RPTOR, RRAS2, RRBP1, RRP12, RRP1B, RSBN1, RSL1D1, RTCB, RUVBL1, RUVBL2, S100A6, SACS, SAFB, SAFB2, SARS1, SART1, SART3, SBNO1, SDCBP, SEC11A, SEC24C, SEC31A, SEPTIN9, SERBP1, SERPINB2, SERPINB3, SERPINH1, SF3A1, SF3B1, SF3B2, SF3B3, SF3B4, SFN, SFPQ, SFXN1, SHMT2, SKP1, SLC16A3, SLC25A11, SLC25A5, SLC25A6, SLC2A1, SLC3A2, SLFN5, SLTM, SMARCA2, SMARCA4, SMARCA5, SMARCC2, SMC1A, SMC2, SMC3, SMC4, SMCHD1, SMG6, SMTN, SND1, SNRNP200, SNRPB2, SNRPD2, SNRPD3, SPAG5, SPATS2L, SPECC1L, SPTAN1, SPTBN1, SQOR, SQSTM1, SRBD1, SREK1, SRP14, SRP19, SRP54, SRP68, SRP72, SRPK1, SRPK2, SRPRA, SRRM1, SRRT, SRSF1, SRSF4, SRSF5, SRSF6, SRSF7, SRSF8, SRSF9, SSR1, STAU1, STK10, STK24, STN1, STRAP, STT3A, STT3B, SUMO3, SUPT16H, SUPT6H, SURF6, SUZ12, SYDE1, SYNCRIP, TAF15, TARS1, TAX1BP1, TCOF1, TCP1, TELO2, TFG, TFIP11, TFRC, TGM2, THRAP3, THYN1, TIMM44, TJP1, TJP2, TKT, TLN1, TMPO, TMPRSS13, TNIP1, TNPO1, TNPO3, TOP1, TOP2A, TOP2B, TOP3B, TP53, TPM3, TPP2, TPR, TPX2, TRA2B, TRIM21, TRIM25, TRIM28, TRIM56, TRIO, TRIP12, TRMT10C, TRMT1L, TSG101, TSLIG3A, TSR1, TUBA1A, TUBA1B, TUBA4A, TUBB, TUBB4B, TUBB6, TUBG1, TUBGCP3, TUFM, TXLNA, TXN, TXNDC5, TXNRD1, TYMS, U2AF1, U2AF2, U2SURP, UBA1, UBA2, UBAP2, UBAP2L, UBE3A, UBE3C, UBE4A, UHRF1, UMPS, UNC13D, UNC45A, UPF1, UPF2, UQCRC1, USO1, USP10, USP14, USP9X, UTP20, UTP4, VARS1, VCL, VCP, VDAC1, VIM, VIRMA, VPS18, VPS35, VPS51, VPS53, WAPL, WASHC4, WDCP, WDR1, WDR11, WDR6, WDR77, XPO1, XPOT, XRCC5, XRCC6, XRN1, XRN2, YBX1, YBX3, YLPM1, YTHDC2, YTHDF2, YWHAB, YWHAE, YWHAG, YWHAQ, YWHAZ, ZC3H7A, ZC3HAV1, ZCCHC8, ZFR, ZMYND8, ZNF598, ZNFX1
Column: 12967_2024_4897_MOESM2_ESM.xlsx-OE特有蛋白-Gene_Name; 12967_2024_4897_MOESM2_ESM.xlsx-Sheet2-Gene_Name

Genes (562): AAK1, ACVR1, ACVR2B, AFDN, AGAP1, AGAP4, AGAP5, AGAP6, AHR, AHRR, AIRE, AKT1, AKT2, ANK1, ANK2, ANK3, ANKAR, ANKEF1, ANKFY1, ANKIB1, ANKK1, ANKLE1, ANKRD11, ANKRD13B, ANKRD13C, ANKRD17, ANKRD2, ANKRD23, ANKRD27, ANKRD28, ANKRD31, ANKRD46, ANKRD53, ANKRD6, ANKS1A, ANKS1B, ANKS4B, APBB1IP, APC, APC2, ARAP1, ARMC6, ARMC8, ARVCF, ASAP1, ASB11, ASB2, ASCL1, ASH1L, ATF1, ATF4, ATM, ATN1, ATR, ATRX, ATXN7, AXL, BARD1, BCL2, BCL3, BCL6, BCORL1, BICRA, BIRC3, BIRC5, BIRC6, BLK, BRCA2, BRIP1, BRSK1, BSN, BTG1, BTK, BTRC, BUB1, BUB1B, CABIN1, CACNB1, CACNB2, CACNB4, CAMK1, CAMK4, CAND1, CASK, CASKIN1, CASKIN2, CASP1, CASP9, CBL, CBLC, CCAR1, CCNA1, CCNA2, CCNB1, CCNB3, CCND1, CCND2, CCND3, CCNG1, CCNJL, CCNL1, CCNO, CCNT1, CDC20, CDC25A, CDC25B, CDC25C, CDC42BPA, CDC42BPB, CDH2, CDK1, CDK2, CDK4, CDK7, CDK9, CDKL2, CDKL5, CDKN1A, CDKN1C, CEBPB, CHAF1B, CHD4, CHEK1, CHEK2, CHUK, CLIP3, CLSPN, CLU, CNTNAP1, COL7A1, COP1, CPSF6, CREB1, CREB3, CREB3L3, CREM, CRKL, CRY1, CSF1R, CSNK2A2, CSTF1, CTNNB1, CTNND1, CTNND2, CTTNBP2, CUL3, CXXC1, CXXC4, DACH1, DAPK1, DDX21, DDX24, DDX5, DGAT1, DHX9, DICER1, DLG1, DLG2, DLG4, DLG5, DMXL2, DNM1, DNM1L, DNM2, DNM3, DNMT1, DNMT3A, DTX2, DUSP1, DUSP4, DUSP8, DYRK1A, E2F4, EBF1, EGFR, EGR1, EGR2, EHMT1, EHMT2, EID3, EIF4E, EIF5B, EMB, EML1, EML2, EML4, EPAS1, EPHA2, EPHB6, EPOR, EPS8, ERN1, ESPN, ESR2, EWSR1, EZH1, EZH2, F3, FADD, FANCD2, FBH1, FBXL20, FBXL5, FBXL6, FBXO10, FBXO11, FBXO24, FBXO9, FBXW11, FBXW7, FBXW8, FEM1B, FGFR1, FLT3, FMNL1, FOXD2, FOXM1, FOXO1, FOXO3, FOXO4, FOXO6, FRMPD4, FYN, FZR1, GABPB1, GABPB2, GAK, GATA2, GATA6, GFI1B, GLI2, GLI3, GRIN2B, GRK2, H2BC21, HACE1, HDAC4, HDAC6, HELT, HERC1, HERPUD1, HES2, HEY1, HHEX, HIVEP1, HNF1A, IBTK, ID4, IFNAR1, IFNGR1, IFNGR2, IFNLR1, IKZF1, IL10RA, IL10RB, IL16, IL1RAP, IL20RB, IRAK1, IRAK2, IRAK3, ITK, JUND, JUP, KAT2A, KDM2A, KDM2B, KDM5D, KDR, KIDINS220, KIT, KLF1, KLF4, KMT2A, KMT2B, KMT2C, KMT2D, KMT2E, KMT5B, KPNA1, KPNA2, KPNA3, KPNA4, KPNA6, KPNB1, LATS2, LCP2, LMO7, LRRK2, LTK, MACROH2A1, MAGI1, MAGI3, MAML1, MAP2K1, MAP3K3, MAP3K5, MAP7, MAPK10, MAPK11, MAPK14, MAPK7, MAPK8, MAPK9, MAPKAPK3, MARK2, MBD1, MDFI, MECOM, MED1, MFN1, MFN2, MIB1, MIB2, MITF, MPP1, MPST, MX1, MX2, MXD1, MYBL1, MYBL2, MYD88, MYOG, MYSM1, NCF4, NCK1, NCOA1, NCOR1, NCOR2, NEDD1, NEUROD1, NEUROG1, NFASC, NFATC1, NFATC2, NFATC4, NFE2L2, NFIA, NFIC, NFKB1, NFKBIA, NFKBIB, NFKBID, NFKBIE, NFKBIZ, NIFK, NIN, NOD2, NOTCH2, NOTCH3, NOTCH4, NR3C2, NSD1, NSD2, NSD3, NTRK3, OBSCN, OCLN, OLIG2, OPA1, OSBPL1A, OSTF1, PAWR, PAX6, PAXIP1, PCLO, PDGFRB, PDHX, PDLIM5, PER1, PER2, PER3, PGR, PHETA1, PI4K2A, PI4K2B, PI4KA, PI4KB, PIAS3, PIK3C2A, PIK3C2B, PIK3C2G, PIK3CA, PIK3CG, PIM2, PKN1, PKP1, PKP2, PKP4, PLA2G6, PLEKHA7, PLK1, POLE, POU3F2, PPP1CA, PPP1R12A, PPP1R12B, PPP1R12C, PPP1R13L, PPP1R9A, PRAG1, PRDM1, PRDM16, PRKCA, PRKCD, PRKCI, PRKCZ, PRKDC, PRKN, PSMA7, PSMD10, PTK2B, PTPN12, PTPN13, PTPN22, PTTG1, PTTG2, RAI14, RALGDS, RANBP2, RARA, RASGRF2, RB1, RBBP7, RBCK1, RBM14, RBM15B, RBPMS, RCAN2, RCAN3, RECQL, RELA, RGS12, RIPK1, RIPK2, RIPK4, RNASEL, RNF139, RPLP1, RPS6KA1, RPS6KA3, RPTOR, RUNX1, RUNX3, SALL3, SCAP, SCRIB, SEPTIN14, SEPTIN4, SEPTIN5, SETD2, SETD5, SETMAR, SGK3, SH3BP1, SH3BP2, SH3GL1, SH3GL2, SHANK1, SHANK3, SHC1, SHROOM2, SHROOM4, SIM2, SIPA1, SIPA1L3, SIRT1, SMAD3, SMAD7, SMARCA2, SMARCA4, SMARCC1, SMARCC2, SMG1, SNRPB2, SNTA1, SORBS1, SPAG6, SPEN, SRCAP, SS18, STK39, STRADB, SUV39H1, SYK, SYMPK, SYNPO2L, SYT11, TADA2A, TAF3, TAF5L, TAL1, TBCD, TBL1XR1, TBL2, TBP, TCF12, TCF4, TENM2, TERF1, TERF2, TET1, TET3, TFAP2A, TFEB, TGFBR1, TGFBR2, TIE1, TJP1, TJP2, TJP3, TLR2, TNIK, TNKS, TNKS2, TNNI3K, TOLLIP, TP53BP2, TP73, TRIM24, TRIM66, TRIM9, TRPA1, TRPV1, TRPV4, TRRAP, TSC2, TST, TTBK1, TTF1, TTN, TUBB, UACA, UBE2D3, UBE2D4, UBQLN4, USH1G, VAV1, VAV2, VCP, WEE1, WRN, WT1, XIAP, XPO1, YWHAG, ZAP70, ZBTB16, ZBTB2, ZDHHC17, ZEB1, ZFPM1, ZFYVE9, ZNF148, ZNF202, ZNF224, ZNF316, ZNF350, ZNF407, ZXDA, ZXDB
Column: 12967_2024_4897_MOESM2_ESM.xlsx-Sheet1-Gene_Symbol_Substrate

Genes (59): AFDN, ANK2, ANKFY1, ANKRD17, ARAP1, AXL, BRCA2, BUB1, CAND1, CDC20, CDC42BPB, CDK1, CHD4, CPSF6, CTNND1, DDX21, DDX24, DDX5, DHX9, DNM2, DNMT1, EGFR, EHMT2, EIF5B, EPHA2, EPHB6, EWSR1, FMNL1, IBTK, JUP, KDM2A, KPNA2, KPNA3, KPNA6, KPNB1, MAPKAPK3, MED1, NSD2, PDLIM5, PI4KA, PLK1, PPP1CA, PPP1R12A, PRKDC, PTPN12, RAI14, RBM14, RBM15B, RPTOR, SMARCA2, SMARCA4, SMARCC2, SNRPB2, TJP1, TJP2, TUBB, VCP, XPO1, YWHAG
Column: 12967_2024_4897_MOESM2_ESM.xlsx-Sheet2-Unnamed_1; 12967_2024_4897_MOESM2_ESM.xlsx-Sheet3-Gene_Name; 12967_2024_4897_MOESM2_ESM.xlsx-Sheet3-Unnamed_1

Paper: PMC10809768
